Paper: PMC10709742
Source: Rummagene, which extracts columns of genes from supplementary tables. Genes are given as human symbols even where the study used another organism, and not in the table's order.

Column: CAM4-12-21013-s001.xlsx-Supplementary_Table_1-exposure; CAM4-12-21013-s001.xlsx-Supplementary_Table_5-exposure
Caption: = 1.617–4.010, p value = 5.496 × 10−5 with IVW method (Figure 2, Tables **S1–S4**)  Tables S1–S16  Click here for additional data file
Genes (16): CCL2, CCL27, CCL5, CCL7, CSF1, CXCL1, CXCL10, CXCL9, HGF, IL18, IL1RN, IL6, IL7, KITLG, TNFSF10, VEGFA

Column: CAM4-12-21013-s001.xlsx-Supplementary_Table_2-exposure; CAM4-12-21013-s001.xlsx-Supplementary_Table_3-exposure
Caption: = 1.617–4.010, p value = 5.496 × 10−5 with IVW method (Figure 2, Tables **S1–S4**)  Tables S1–S16  Click here for additional data file
Genes (11): CCL2, CCL27, CCL7, CSF1, CXCL1, CXCL10, IL18, IL1RN, KITLG, TNFSF10, VEGFA

Column: CAM4-12-21013-s001.xlsx-Supplementary_Table_4-exposure; CAM4-12-21013-s001.xlsx-Supplementary_Table_8-exposure
Caption: = 1.617–4.010, p value = 5.496 × 10−5 with IVW method (Figure 2, Tables **S1–S4**)  Tables S1–S16  Click here for additional data file
Genes (17): CCL2, CCL27, CCL5, CCL7, CSF1, CXCL1, CXCL10, CXCL9, HGF, IL18, IL1RN, IL6, IL7, KITLG, MIF, TNFSF10, VEGFA

Column: CAM4-12-21013-s001.xlsx-Supplementary_Table_6-exposure; CAM4-12-21013-s001.xlsx-Supplementary_Table_7-exposure
Caption: = 1.617–4.010, p value = 5.496 × 10−5 with IVW method (Figure 2, Tables **S1–S4**)  Tables S1–S16  Click here for additional data file
Genes (12): CCL2, CCL27, CCL7, CSF1, CXCL1, CXCL10, HGF, IL18, IL1RN, KITLG, TNFSF10, VEGFA
